Source: Rummagene, which extracts columns of genes from supplementary tables. Genes are given as human symbols even where the study used another organism, and not in the table's order.

Genes (5): SOCS1, DNAJB5, PARP14, GIMAP8, USP49
Column: 41598_2017_Article_2853.nxml--Gene_name
Caption: adaption to high altitude, we compared our candidate genes to an a priori list proposed**3**  Positively selected genes involved in the hypoxia response in C. macropterus (UT populations)SENP3CTDSP1BMPR2MAP1LC3BUSP49GIMAP8PARP14DNAJB5SOCS1

Genes (16): SEMA6A, CTDSP1, LTBP4, SOCS1, PTPRR, HNRNPK, AMBRA1, MAP1LC3B, DVL3, CDK5R1, DNAJB5, USP49, SENP3, BMPR2, PARP14, GIMAP8
Column: 41598_2017_2853_MOESM2_ESM.xlsx-Sheet1-Gene_name
Caption: length of 2,983 bp in 102 C. macropterus individuals resulted in 49 haplotypes (Table **S1**)  Dataset 1

Paper: PMC5460224
